Paper: PMC12425706
Gene lists read by software from the paper's tables and supplementary files (Rummagene). Names were converted to human gene symbols, whatever the organism studied; row order is not kept.

Column: Table2.xlsx-AftervsBefore_mRNA_gene_level_d-gene_name
Genes (1750): TRPV3, TOPAZ1, TSPAN10, SPEN, HOXB2, HMX3, LGI2, TACC2, DLGAP3, NPTXR, CDHR1, ADAMTS16, CPXM1, RUNX1T1, GADL1, CASZ1, OPTC, SOX1, SEMA3F, ONECUT3, GSC2, TMEM108, ADAMTS13, FGF17, FOS, COL4A1, DUOX2, MLXIPL, A4GALT, KCNK18, HEPACAM, ERN2, LIM2, SOWAHA, CACNA1F, TNR, SPATA20, PCDH1, CAPN5, LMNTD2, DMPK, MMP2, MMRN2, TMPRSS13, ADARB2, GDF10, AK8, MYO15A, SHOX, PLCD3, FREM2, GPR37L1, TSHZ3, TENT5C, ZNF462, CNKSR1, CD300LG, NFATC4, SCN5A, GJA4, ASIC1, GABRQ, OTOG, CNGB3, PROM2, MS4A15, FEV, PDZRN3, ADRA2B, CADM3, PAX6, CACNA1S, CDX1, BAG3, NPC1L1, GJD4, GPR20, CHRDL2, GAS2L2, COL27A1, IGSF22, SERPINA3, KLHL35, C1QL2, DMD, NKX2-1, BCAR1, XPO7, ACSM3, GPR139, PCSK4, SLC6A1, POU6F2, PRX, APCDD1L, HNF1A, GRIN3B, GRIK4, PLA2G2F, ARHGAP8, ESPNL, FBLN5, B3GALT1, HBB, EN1, JAKMIP3, PITX1, MAMLD1, VENTX, MPO, HSPB1, HGFAC, TNS1, ZIC5, XIRP1, DEFB124, PRKAG3, FAM181A, TEAD3, WNT8B, COL6A3, PTX4, USP32, GPR179, ADAD2, JCHAIN, CX3CL1, SPEG, DPF1, ATP8B3, PABPN1L, MRGPRF, TEX19, CLDN14, RHOB, ADRA1D, HSPA1A, CYP2W1, KCNK15, SEZ6L, PKD1L2, SIGIRR, EXTL1, SLC34A2, ONECUT2, SRRM2, ASB18, NFKBIA, TTC16, OMP, KRT8, EFR3B, FSIP2, TMEM198, SBK3, HOXB3, EVC, CTNND2, FAM107A, ID3, DNAAF3, GRIN1, SSTR2, TBX10, PPFIA3, LGI3, HAS3, CFAP99, DACT3, GAL, SEZ6L2, SKOR2, GBX1, EVX1, SLC38A2, NWD2, SGMS2, FABP6, PROP1, ARHGEF15, CFAP61, SLC5A2, CFAP58, IGFBP5, ABCC3, LRRC4C, GRID1, TLE6, ADRA1A, GGT6, ELAVL3, ZNF423, LOXHD1, IRX5, KRT76, KRT16, PAPPA2, TTC9B, FAT3, TRARG1, ASPDH, TTLL10, SRRM4, CILP2, URAD, MNX1, PKDREJ, SLC45A3, TRIM71, ATP1A2, SH3BP4, FAM163B, MSI1, PLA2G2E, CYP19A1, PRICKLE2, PRTN3, HAPLN3, KRT2, CACNA2D4, DMKN, HSPB6, KRT73, DUSP1, INSRR, ADM2, JPH3, AEBP1, APLN, NECAB2, PRRT3, RAB3IL1, LAMA5, SHH, PRMT8, SPRN, ASPNAT, PLEKHA6, GLIS3, KLK6, COL20A1, MUCL3, FRMD1, MEGF11, PROZ, SEC16B, SH2D5, NCAN, WASF3, TBX1, CDH16, SLC13A2, MMD2, MEX3A, ARHGEF26, FGF3, CCDC148, KRT13, DNAJB1, BTBD17, PRR35, BMP6, RNF186, NOX5, MYH7B, PAX2, ZNF512B, ADGRB1, IQCN, CFAP57, SLC22A8, SAXO5, AMER3, RAX2, HOXD1, POM121L2, RLBP1, LHX5, SCUBE3, RHCG, HOXC9, OLFM2, NID2, USP26, KIF5A, CABP1, TH, LGR5, MGAT5B, ATXN1, SPMAP2L, LAMB3, KIF26B, DRD5, KRT17, CATSPER4, C1QL4, NKAIN1, ADRA2C, NKX2-2, GRB7, TRPM3, OVOL2, HSPA4, JMJD6, NUTM2F, FGF8, HMCN2, SMARCD3, HNF4A, PLD6, CDK18, HOXD10, IRX3, DRC7, KRT36, ASIC4, PLA2G4E, TRMT61A, RFX4, KCNIP4, GJC3, FAHD1, SEC14L3, CCDC166, LAMB2, PLCH1, FOXL2, ADAMDEC1, FUT1, HSPA8, PSORS1C2, NTN1, TLX1, PCDH7, HOXD4, MYMK, FOXA1, LDLRAD2, ARID3C, EPHX2, TMC5, GLP2R, TMPRSS2, FANCF, LGI4, GDF7, LHX4, EPB42, SLCO4A1, PITPNM3, GNG8, MMEL1, DSCAML1, ATP4A, KLK9, HOXA3, CAMK2N2, TMEM255B, MXRA5, ROR1, TTLL9, TMEM190, ISM1, ARHGEF5, SHROOM2, IL5RA, B3GAT1, TCP1, TMEM121, TMPRSS3, STPG4, CD69, CDHR3, HOXC6, KLHL30, TXNDC5, GDAP1L1, CRHR2, PRM2, FAM222A, SLC25A41, SBK2, SLC7A14, FAM221B, STRA6, KIF12, KCNJ4, VSIG10L2, TLN2, FOXO6, TLX3, FOXJ1, KRT4, IQSEC3, CIMAP1C, HMOX1, OTOF, NOVA2, SCNN1A, ADORA1, SLC16A5, NCS1, BCAN, ICAM5, TENM2, COL26A1, GNG10, PDYN, EPHB1, LRFN3, CCDC117, PSAPL1, RTBDN, KCNA7, MDGA1, HIPK4, ROBO2, PLD5, LAMA1, KIAA0319, CLGN, UNC13A, HYDIN, TMEM63C, SCT, IL25, CEMIP, AKAP4, FAM110D, KLHL34, GSC, NKD2, TRPC7, COXFA4L2, KLHL40, COL22A1, NOG, MYRF, MASP1, KCNQ2, HOXA7, RSPO4, TFCP2L1, UTS2R, RBFOX2, LRRC10, KCNA1, PHF21A, SRRM3, FBLN7, SLCO2A1, TM4SF4, SH3PXD2A, SFRP1, LOXL1, CLDN5, GLI2, THBS2, GJB4, HPDL, ADCYAP1R1, KRT32, DNAH9, CDH3, MARVELD3, MYH14, SAMD4A, DRD2, NTF3, SBSN, SLC13A5, FAM186A, SLFN14, NKX2-3, ITIH1, RAB36, SLC7A4, ACTRT2, CHRND, NFAT5, PRRT4, KIF1A, CACNA1G, PDE6A, RTN4R, ALX4, EPN2, HSPH1, TEX51, GRHL2, HCN4, CA7, GPR3, TKTL1, AGXT, ATOH8, APLNR, CACNG5, NRXN1, SPPL2C, PM20D2, CLDN9, THBD, SDK2, CPNE2, EVX2, POU2F3, WNT7B, HRH3, FOXQ1, RFLNA, CFAP46, EPHB3, SEMA3G, ALDH1A2, RHOV, INSYN2B, JPH4, RTN4RL2, KIRREL3, ESRRB, KLHL33, EFS, RASL10B, NPR1, GDPD4, SEBOX, ESRRG, GCM1, SSTR4, KANK4, DRAXIN, PANX2, LRRC32, CASKIN1, PRSS50, HOXD13, CHRNG, KCNH2, PTPRT, GPR32, THBS3, SLC6A2, GPR173, KRT81, UNC45B, INHBC, SYT5, RNF182, ARTN, CCDC187, SDCBP2, APBA2, ZBTB7C, BMP7, NOS1, ZFAND2A, RASD2, CHRNB4, IER5L, CELF3, AJAP1, SOX17, NKX6-2, MEIS3, RASGEF1A, CACNA2D2, MFRP, KCNJ14, ADGRE3, SNPH, EPB41L4B, ZNF536, HSPD1, MANBAL, WNT3A, TOGARAM2, SYNPO, SALL1, SLC16A8, RAB17, GGT5, FLNC, LIF, GJB3, SPRED3, NKX1-1, RSPH14, GALNT9, SLCO2B1, TWIST2, CCT4, ADD2, AP3B2, MRGPRD, LBX1, SIAH3, RNF224, RPH3A, SCRT2, ANHX, QRICH2, HOXB5, MYOD1, KRT15, LHX2, SIK1, PDGFRB, SIX2, KIAA1755, SDS, NFKBID, TNS2, C2CD4C, STIP1, SYPL2, ADCY1, HOXC12, SLFNL1, FBN3, MYO15B, ANGPTL2, MAMSTR, WTIP, KRT71, CHRNB2, ENTREP2, MAT2A, KRT83, ZDBF2, SIM2, CHST11, GDNF, CTTN, BEGAIN, CAPN12, COL1A1, CDH4, APC2, PXDN, PTGES3, MUC5B, SOST, IRX4, AGBL4, CACNG2, SHISAL1, LIPG, ARHGEF37, PCDH12, CEP170B, WNT4, TRAF3IP3, CHORDC1, TMEM119, ZCCHC7, PSD2, PCDH8, STX3, GAS1, TMEM132D, ELANE, TSPAN8, CATSPER1, ATP1A3, NRXN2, DOC2B, RP1, IGF2BP1, EMX1, OTOP3, CSPG4, FLT4, LMO1, SLC12A3, CACNG6, MSX1, NCCRP1, MLPH, FOXN4, ADAMTS1, MMP19, HEMGN, HOXC11, FGF1, HTRA3, KRT14, HIVEP3, TGFB1I1, MROH5, LDB3, SH2D7, CRMP1, IL34, FLRT1, C6, NLGN2, MADCAM1, CBLC, ANXA9, RPL3L, PROK1, ZIC1, ACP7, WNT1, LRFN2, SHROOM3, TEX13B, CBLN1, ANGPT4, DRC11L, CYP1B1, CPLX1, DNAJB8, CPZ, TAC4, ADAMTSL5, HMX1, ANKRD24, EIF2S2, NEU4, PSCA, CELSR1, STAB2, IGSF10, GABRR1, PRRX2, SLC17A7, SOX6, TUBB4A, CLSTN2, ADAMTS5, WDFY1, FAM186B, SLC5A9, RBBP8NL, SLC30A3, TSPAN18, LRRC4B, PHF21B, TTC9, MUC16, NYNRIN, GBX2, CNIH3, ASB10, FMN2, SPTA1, DYSF, STMN3, FREM3, MMP21, KRT19, GRM7, DDN, PAX1, PAX8, MRPS34, RBFOX1, MYMX, ANGPTL8, SLC25A47, KCNG4, SLC6A11, NCR2, LAMC3, SLC26A9, P2RX3, UMOD, SORCS2, ART5, AJM1, PTH1R, FAM43B, ABCG4, THBS1, ST8SIA2, SSTR5, UNCX, NOTCH3, GAST, TBX5, TTBK1, DMRTA2, PIMREG, NR4A2, KLK10, PPP2R2C, JAG2, AFAP1L1, FBXO41, RPTN, CELF4, PALM3, BDKRB2, SOX8, CLU, TULP1, PCDH10, REEP6, CEACAM19, SPEM1, PRDM16, ELFN1, PDZD7, NKX2-5, PKNOX2, TMEM204, AQP7, MYH6, PCBP3, ZNF704, PRAP1, GPR142, HCAR1, FOXN1, HSPG2, TMEM235, RCOR2, CALN1, TOP1MT, AADACL3, ARK2C, CAVIN1, GCGR, NKX1-2, RTL1, EPHB6, KNDC1, MUC6, SCN1B, DIRAS1, SPATS1, MAGI2, SLC6A7, FIBCD1, ETV4, LRRN2, FOXF1, HRC, DUSP8, UNC5C, PLLP, PIPOX, MYT1, ATF7IP, AMZ1, FAT1, TRH, CCN4, DCHS1, GALNT16, BARX1, MYH11, SLC6A20, CHRNA2, RHPN1, SFTPD, FGFR2, PPCS, TBX15, MYBPH, PITPNC1, NCAM1, FOXI1, HOXA5, SLC29A4, ACKR5, SELENBP1, DMBX1, HSPA6, WWOX, HCRTR1, SLC67A1, CREB3L3, NPPC, PLEKHA7, QDPR, WNT5A, GFRA2, HAS1, PNPLA1, CACNG7, OTOP2, SCUBE2, PES1, ACTN3, HSPB8, DMRT2, EREG, MISP, LMCD1, KBTBD13, DNAJC22, AMOTL2, CCL22, STK31, PPP2R2B, ABCC12, OBSCN, NTRK2, AQP6, IHH, SCN10A, LRRC3C, CRYBA2, STX1A, CDSN, ABCD4, VSIG8, SPMIP8, TMCO6, SYNGAP1, TMEM114, L1CAM, TMPRSS5, RGL3, TFAP2B, CCR3, ARHGAP23, DDIT4, GLP1R, LRTM2, FGFR4, GDF15, MYH7, CAV3, EGR4, C3AR1, NPW, CLXN, TMEM200C, CMTM5, CPNE7, CAMK2B, CACNA1H, BHLHA9, PGF, CHRM4, TXNIP, STUM, TMEM132C, FMOD, UNC5B, MEGF6, SHISA7, SPOCD1, MME, SLC4A3, SH3TC2, TTN, KCNT1, ISX, ST6GAL2, ANKRD65, HSP90AA1, GRIK3, IGF1, HOXD9, KIF17, PCSK9, SPX, FFAR3, DLGAP1, OLFML2B, GRIN2C, ADAMTSL2, WSCD2, UBE2H, SPTBN5, LCN12, WFIKKN2, SYT9, MS4A7, TTLL6, ZNF711, DIO3, SGPP2, FAM3D, RASGEF1C, TMEM184A, ADAMTS8, SLC30A2, OPRD1, EFCAB6, HS3ST3A1, ZSCAN10, SGSM1, MPPED1, COBL, CDH7, PLIN4, DPP6, CEACAM16, HAP1, PNPLA5, EVC2, PNMA8A, PKLR, NTRK1, LGR6, PRR36, NPHS1, TEX44, FNDC1, PHOX2A, UBE2QL1, RHO, SCARA3, OLFML2A, MORN1, PDIA2, EPHA2, RYR1, CACNA1I, COL5A3, CSMD2, FADS6, GABBR2, CROCC2, BPIFB2, BDKRB1, ZNRF4, RASIP1, FCER1A, NGEF, NOS2, LDLRAD3, ARHGEF25, KIAA1217, RSPO1, NGB, KCNK10, SHANK2, MEF2D, HTR6, AQP10, FIGN, KASH5, BOC, DZIP1L, CYP27A1, SLC32A1, FLRT2, SNCA, FEZF2, HOXB9, OTOP1, SSC5D, CPEB1, CACYBP, MAP1B, TMEM270, DBX1, ZNF469, NR5A1, DISP2, LRRC14B, SNAI1, GAD1, CELF5, ADAMTS7, LHX9, TMEM278, KLHL29, KRT80, RGMA, LKAAEAR1, TFAP2A, DAB2IP, HNF1B, PRRT1, KRT86, COL5A1, RBM20, ABCA4, CYP26B1, NRTN, EPB41L1, BCORL1, SH3RF3, LRRC30, CAMK1G, GPAT2, MDFI, PTGIS, IGSF3, HOXC8, EPHB4, FOXC2, CDHR5, FHIP1A, ANPEP, KRT7, BSN, COL6A1, WT1, KCNK17, LRRC74A, HOXD11, ENTPD2, RP1L1, PPID, SLC7A10, HOXC10, LRIT1, TENM4, GPR52, ASTN1, CASQ2, NANOS3, CAND2, ACHE, HOXC13, PLIN1, DLL3, MMP23B, EPOR, FOXA2, IL17C, STAP2, CKM, KCNK3, PLXNA4, EPHA10, TEAD4, SMIM24, LMX1B, MMP17, ZIM2, CCDC85C, MCIDAS, GALR2, TMEM158, NAV2, PHF24, NHERF2, DCST1, SP7, LRRC71, TMEM72, SLC24A4, TRIM7, CUX2, HS3ST5, POU5F2, ITGA11, DLX4, TRIM67, BPIFB6, GFAP, ELF5, KCNS1, ALCAM, CDH22, DHRS2, HES3, SLC6A3, GNAT1, SYT13, POLR1A, PGBD5, ART4, SPTBN4, CRHR1, CTXN1, TMEM151A, SOWAHD, CACHD1, LHFPL7, ARHGEF16, SYT6, SLC18A3, LAD1, SIT1, MUC4, CD164L2, DRP2, USPL1, RNF207, DSP, PRODH2, LPAR6, EMILIN3, CCDC198, RIPK4, PTH2, LMOD1, MUC1, DOCK6, DACT2, GLDN, KCNA10, HIF3A, KCNJ9, CCDC9B, KRT82, ANKK1, SLC22A11, NRROS, ABCC6, NMNAT2, CIMAP2, TNS4, GRM6, CIMAP1D, TNNT2, ADAMTS15, BAIAP2L2, IGLON5, PRDM7, GIPC3, BGN, FADS3, DGCR6L, TNNI1, TRIM29, TRIM65, ADRA1B, C2CD4D, CPN2, FTCD, GLIS2, NXPH4, PRELP, DRC5, GPC5, PLXNA2, ECHDC3, GARIN5B, FSTL3, CDCP2, ATP2B2, GYPA, NKX3-2, KPRP, RRAD, FAT2, MGAT3, BTG2, EPS8L3, ZC3H12B, ZNF541, SOHLH1, VWA5B1, SMYD1, SYT2, NEUROG1, DNAJB4, HOXB1, IKBKE, HBA2, WFDC1, DLX3, PAX7, HSP90AB1, ATP2B3, ARNT2, ADGRA2, TRPM5, ZNF385D, SLC8A2, KCNK12, LRCOL1, TAFA5, DUOXA2, KIAA1671, SLC34A1, CRIPTO, FSD1, ATCAY, RASL10A, CLDN11, IFT46, CELSR3, LSAMP, STPG1, GDF2, HCN2, TRIM46, KCNA4, NUTM1, TRPV4, DIRAS2, MEIOSIN, RBP3, PTPN5, HAPLN4, FAM178B, KIAA1549, LOXL2, LMX1A, BSND, SASH1, CPLX2, IGFALS, TGM6, THEM6, CACNA1B, EMP2, UTF1, GRIN3A, TMEM221, SH2D6, CHRD, ASPG, RIBC2, CCDC33, GRIN2D, TEX22, CNIH2, ZP1, TSGA10IP, VSX2, CDK5R2, ANKRD13B, QRFP, ALOXE3, TCF15, FRMPD1, MOGAT3, ADGRA1, PROX2, LINGO1, PAPPA, TSKU, DMAP1, PLA2G3, MAG, NAT16, GALNT17, HOXD12, GPR17, PTF1A, ACY3, KCNN1, NRIP2, TPO, ANO1, NANOS2, MYADML2, NR5A2, KCND3, AOC1, HS6ST3, SLC5A5, ELF3, MAPK4, OLIG3, AFAP1, ADGRD2, IGFN1, PTK7, MYL2, INHBE, APOB, ZNF212, TNC, PALD1, CYP11A1, APOC1, HTR5A, KCNJ12, POU3F3, VRTN, FCN3, LEO1, ACCSL, TMIE, RBP5, ADAMTS17, KLHL32, LDLRAD4, ZNF232, SPMAP2, RGS8, CNTN2, HSPA4L, CDKN1A, NXPH3, HRH4, FAT4, RBFOX3, ZBTB21, EYA4, WNT10A, APOLD1, NHLRC4, ISLR2, FRMD5, XKR5, EPN3, ACAN, CLDN19, KRT78, ERAL1, NEUROD2, MEOX1, CHRM1, RNF212, ST8SIA5, SLC34A3, TTC22, TCF23, ILDR2, ETS2, AUTS2, ACTL10, EFEMP2, CACNB2, NKPD1, CLEC2L, ZFHX2, DES, SLC52A3, KIF19, HAGHL, SOX18, NTSR2, SCRN1, PAK6, GFY, ACP4, PERM1, CHRNA4, GAL3ST3, SOX14, PRSS27, KLHL38, SYNPO2L, SIX3, TBX4, SHC3, CFAP77, CD248, CENPB, LYPD3, ZFHX4, SLIT3, NPAS4, PNMA8B, ARID5B, TRIM66, TENM3, USH1G, ZNF648, FGF4, ANKRD22, LHX3, GPER1, SPTBN2, MTCL1, PARVA, ALOX15, B3GNT6, KRT84, PLK5, NTN5, PIP5KL1, TLCD3B, HCN3, BMP10, RNF112, ISLR, SPACA9, STRC, SHC2, TRIL, GATA4, RIPOR3, CLSTN3, SLC24A2, SHANK1, ZIC4, IGSF21, WNT3, C1QTNF8, DNAJC6, ESPN, GATA5, SMO, KLHDC7A, ANKMY2, LTK, CLEC18B, PAX9, HOXD3, KCNH6, KRT37, BARHL2, SHISA6, IL22RA1, BARHL1, RNF24, EMX2, RPS6KL1, ARHGEF17, PRR30, ITPRID1, SP9, HHIPL1, GPR4, MIOX, COL13A1, HES2, AQP5, XKR7, WSCD1, SOWAHB, ASTN2, DBH, KCNIP1, KCNA6, WNK1, PER1, CIRBP, FGF23, CFAP74, AHNAK2, ARHGAP44, HTR1D, STX1B, AQP1, CDR2L, GABRD, SYT12, CCDC13, KRT75, ITIH6, ABLIM2, SOX9, TPBGL, TMEM132E, DUOX1, ATP12A, TSPEAR, SRCIN1, SYN3, NPBWR2, CFAP65, IRF6, GALNT18, STC2, TRIM50, PTGDR2, RASL12, RTL4, ANKRD53, EBF4, ACY1, EDN2, EPCAM, ATP1A4, KCNC4, XIRP2, MPP2, MROH2A, GNB3, FOXL1, SEPTIN12, KCNC1, GJB5, GALNT14, TBR1, SCUBE1, PLCH2, SPATA3, SDR42E2, LCN15, MELTF, KCNIP3, OPRL1, NRSN2, ARL5B, DLX2, DNAI1, ZNF488, SLC38A3, SLC5A3, STARD9, HOXA2, UBXN10, TBX3, DOC2A, GJD3, SOX11, ZDHHC12, CGA, GLIS1, PIANP, CCDC188, SERTAD4, FSTL4, IRGC, PDZD2, PTPRF, SH3PXD2B, THPO, SOX13, CCDC185, LRRTM1, CIDEB, PTGES2, ADGRD1, SLC22A12, SLC39A4, SH3RF2, FAAH, EXOC3L2, RBPJL, ERBB2, RIMBP2, USH2A, TRIM36, KRT85, CPSF4L, TRPM8, SLC6A9, DNAJA1, LTF, CLCN2, NFASC, MUC19, MN1, MAPT, INSM1, OPCML, SLC6A5, C8A, ELFN2, PRDM13, EPHA8, NR2F2, FAM135B, SARM1, PLA2G4D, NOS3, PRLH, RAB42, SERPINE3, DAAM2, SHISA9, GAL3ST1, CBY3, SAXO4, GLI3, TMC3, SHBG, KRT3, GRIP2, IRX6, SYT3, APOA4, PODNL1, TBCEL, TBX2, DOK7, SERPINA12, ALDH1B1, CREB3L1, HPSE2, KCNK16, ALAS2, GRM4, ANKRD11, SCNN1B, SVOP, KIRREL1, HOXC4, GAL3ST2, CCDC177, KIF26A, SOX10, NT5C1A, PTPN14, DUSP15, KCNMA1, CNTFR, IGF2, LARGE2, CACNG3, HSPB7, RADIL, KDM6B, FSCN2, THSD4, KRT77, PRIMA1, GABRB1, ROBO3, ST6GALNAC5, LRRC15, NACAD, DLGAP2, TPSG1, KRT79, KCNS2, WNT9B, CNGA4, NXNL2, TMPRSS9, NTM, HOXA11, NID1, FOXC1, PRLHR, MINAR1, TACR2, MYOG, COL17A1, AHDC1, AXIN2, ART1, BEST3, FKBP4, PINLYP, STK32B, FZD10, WNT6, PLPPR3, EPPK1, AIF1L, ARHGAP40, ARC, CCN5, PNMT, ADAMTS14, ZBED3, VASN, DNAJA4, MUC5AC, AMH, SMOC2, ASCL5, HOXC5, CCDC8, SLC5A10, PRRT1B, GPR61, COL18A1, MAT1A, GRID2IP, NTF4, PRPH, TLCD5, PLPP7, SCTR, SSUH2, KCNH4
